Paper: PMC7603078
Gene lists read by software from the paper's tables and supplementary files (Rummagene). Names were converted to human gene symbols, whatever the organism studied; row order is not kept.

Column: brainsci-10-00747.nxml--Ensemble_ID
Caption: YY1, FOXL1, USF2, NFIC, NFKB1, E2F1, TFAP2A, HINFP were detected as TFs regulating DEGs (**Table 4**)  Post-transcriptional regulatory biomolecules identified from differentially expressed genes–transcriptional interaction networksFOXC1GATA2YY1FOXL1USF2NFICNFKB1E2F1TFAP2AHINFP
Genes (43): MYBL2 FGFRL1 MCL1 S1PR3 DOCK8 HILPDA PODN PGGHG DOCK2 LPAR5 SYDE1 CASP7 TLR5 SOX9 SQOR TLR8 KCNQ1 REST SLC2A5 FGD2 TENT5C YAP1 SNAP23 TMIGD3 CPA2 LRP10 GPR35 DDIT4 SMO MATN2 RUFY4 SLC7A7 ADGRG1 SOWAHC NCKAP1L PPP2R3B LYL1 POU4F1 TNFRSF10A APBB1IP SIGLEC10 SLA GYPC

Column: brainsci-10-00747.nxml--TFs
Genes (10): USF2 E2F1 GATA2 NFKB1 YY1 FOXL1 HINFP TFAP2A FOXC1 NFIC
